Source: Rummagene, which extracts columns of genes from supplementary tables. Genes are given as human symbols even where the study used another organism, and not in the table's order.

Genes (195): ADAT2, ADH6, ADPRS, AKAP6, ANKRD37, ANKZF1, APOL1, APOL2, ARID5B, ARLN, ARRDC3, ASPN, ATAD3C, ATF3, ATF7IP, B3GNT2, BAMBI, BCKDHA, BHLHE40, BNIP3, BNIP3L, BPNT2, C3orf18, CABLES1, CACNA1D, CACNB2, CACNB3, CAPN14, CARF, CASZ1, CCL22, CD101, CD48, CD72, CENPE, CFAP44, CFAP57, CHAC1, CHORDC1, CLMN, CTH, CTSC, DDIT3, DMBT1, DPCD, DUSP16, DUSP3, ECM2, EFEMP2, EFNA3, EGLN1, EIF4EBP3, ELMO1, ENO1, ENO2, EPSTI1, ERICH3, ETV6, FAM162A, FBXO17, FBXO41, FCRLA, FTH1, FTL, GIMAP2, GOLGA6L10, GOLGA8A, GOLGA8B, GPD2, GPR155, GTF2IRD2B, GYS1, H6PD, HBD, HIC1, HILPDA, HK1, HK2, HMOX1, HNF1B, ID3, IFIT2, INHBE, INSIG2, IPMK, ISL2, ITGA6, ITGB3, ITPKB, KCND2, KCNMB1, KDM3A, KDM4B, KRCC1, LDHA, LHFPL3, LMLN, LYST, MAP3K13, MAST1, MDH1B, ME1, MICAL2, MIMS1, MNMIP1, MOB3A, MPI, MSC, MSRB1, MSTO1, MYO1G, NCKIPSD, NEB, NLRP3, NQO1, NR3C1, NRN1, NUDT9, OGN, OMD, PAM, PDCD1LG2, PDK1, PEAK1, PELI3, PEX11A, PEX3, PFKFB4, PGK1, PIGA, PIGL, PIK3IP1, PIK3R6, PIR, PLEKHA2, PLIN2, PLS1, PMS2, POFUT4, POM121C, POU2F3, PPME1, PPP2R5B, PTAFR, PTGER4, RAD54B, RBM3, RDH10, REXO2, RIOK3, RIT1, RLF, RNMT, SAMD9, SAP30, SEC61G, SELL, SERPINH1, SESN2, SETBP1, SFXN2, SLC1A5, SLC25A29, SLC2A1, SLC2A5, SLC39A14, SLC7A11, SLC7A5, SOAT2, SPAG4, SPART, SQOR, ST3GAL1, STS, TCAF2, THAP2, TLE6, TMEM200A, TMEM67, TRPA1, TSPAN5, TXNIP, UPRT, UVSSA, VCL, VWCE, WDR45B, WDR54, WSB1, ZBTB1, ZC3HAV1L, ZNF160, ZNF292, ZNF318, ZNF595
Column: pone.0147514.s015.xlsx-Sheet1-gene
Caption: (**S9 Table**)  List of Differentially Expressed Genes induced by simulated microgravity.The columns represent geneID, name of gene from UCSC Genome Browser (duplicates exist because multiple geneID can map to same gene), chromosome location, strand: + or–, transcription start position, transcription end position, the log2-fold-change of gene expression, the average log2-counts-per-million of comparison, p-value of comparison, false discovery rate (corrected p-value) of comparison.(XLSX)  Click here for additional data file

Paper: PMC4731572
